Paper: PMC7906278
Gene lists read by software from the paper's tables and supplementary files (Rummagene). Names were converted to human gene symbols, whatever the organism studied; row order is not kept.

Column: v1.xml-Table_4-Target
Genes (7): APOB, APOC3, DMD, RPE65, SMN2, TTR, VEGFA
